Paper: PMC4535943
Gene lists read by software from the paper's tables and supplementary files (Rummagene). Names were converted to human gene symbols, whatever the organism studied; row order is not kept.

Column: main.pdf-0-Sample_ID
Genes (5): C3 C4A C2 CD4 SLC25A5
